Gene lists read by software from the paper's tables and supplementary files (Rummagene). Names were converted to human gene symbols, whatever the organism studied; row order is not kept.

Genes (11): BBS9, C12orf57, C2, C3, C4A, C5, C6, C7, C9, PLAC8, SUPT20H
Column: fphar-12-717744.nxml--Code
Caption: Supraene did not retrieve the predicted target, and so was excluded in further research (**Table 1**)  Main active components of P. frutescensC1C2C3C4C5C6C7C8C9C10C11C12C13C14C15C16C17C18C19

Paper: PMC8662752
